Paper: PMC12250620
Source: Rummagene, which extracts columns of genes from supplementary tables. Genes are given as human symbols even where the study used another organism, and not in the table's order.

Column: materials-18-03196.nxml-Table_4-Configuration
Genes (7): C4A C7 C6 C9 C2 C3 C5
